Source: Rummagene, which extracts columns of genes from supplementary tables. Genes are given as human symbols even where the study used another organism, and not in the table's order.

Genes (20): TBX3, FLNA, TONSL, PISD, FGFR2, HYLS1, EFL1, FGFR1, GMNN, IDUA, LTBP3, FLNB, AFF4, SMAD4, EBP, ZEB2, ADAMTSL2, SNIP1, ELN, MAP3K7
Column: v319.xml-Table_1-Gene

Paper: PMC10593092
